Paper: PMC2442079
Source: Rummagene, which extracts columns of genes from supplementary tables. Genes are given as human symbols even where the study used another organism, and not in the table's order.

Column: 1471-2334-8-84.nxml--Targets
Caption: (c)DNA was amplified using JumpStart REDTaq® DNA polymerase. The primers are indicated in Table **1**  Primers of biomarkers, and their source, PCR conditions, and expected sizeTGF-β1GFAPS100BtTGNF-LAβPP69AβPP75 1AβPP77 0GAPDH
Genes (5): GFAP, GAPDH, NEFL, TGM2, S100B
